Paper: PMC9755665
Gene lists read by software from the paper's tables and supplementary files (Rummagene). Names were converted to human gene symbols, whatever the organism studied; row order is not kept.

Column: DataSheet_1.docx-1-Cell_Marker
Caption: three external validation cohorts. The demographic information of patients with COAD is shown in **Supplementary Table 1**  Click here for additional data file
Genes (12): CD163, CD44, EPCAM, FGF7, KIT, KRT20, LGR5, MKI67, MUC4, PTPRC, S100B, VWF

Column: DataSheet_1.docx-2-Gene
Caption: three external validation cohorts. The demographic information of patients with COAD is shown in **Supplementary Table 1**  Click here for additional data file
Genes (14): B3GALT5, CKB, CLCA4, CPM, DUOX2, FKBP5, NR6A1, PDE3A, PLPP1, RNF43, SCNN1B, SLC26A3, SYTL2, XAF1

Column: DataSheet_1.docx-2-Gene_1
Caption: three external validation cohorts. The demographic information of patients with COAD is shown in **Supplementary Table 1**  Click here for additional data file
Genes (14): AGBL4, ATP2A3, CDHR5, CFAP44, DDX60, DUOXA2, EFNA5, EGLN3, ELOVL6, KIAA0319, MUC4, NKD1, PID1, VSIG2
